Source: Rummagene, which extracts columns of genes from supplementary tables. Genes are given as human symbols even where the study used another organism, and not in the table's order.

Genes (12): CCR8, CD2, CD27, CD3E, CD79A, CD8B, IRF5, ITGAM, MRC1, PTPRC, STAT5B, STIM1
Column: pgpm-17-403.nxml-Table_5-Description

Paper: PMC11346483
